Gene lists read by software from the paper's tables and supplementary files (Rummagene). Names were converted to human gene symbols, whatever the organism studied; row order is not kept.

Genes (10): PDE11A, PDE1B, PDE2A, PDE4B, PDE4C, PDE5A, PDE6B, PDE7A, PDE7B, PDE8B
Column: v1.xml-Table_1-Gene

Paper: PMC4730987
